Paper: PMC12657192
Source: Rummagene, which extracts columns of genes from supplementary tables. Genes are given as human symbols even where the study used another organism, and not in the table's order.

Column: Table1.docx-0-Gene
Genes (9): GAPDH, ALOX15, MAP1LC3B, SAT1, TP53, ACSL3, FTH1, SAT2, SLC39A14
